Paper: PMC6461666 (part 2 of 3)
Source: Rummagene, which extracts columns of genes from supplementary tables. Genes are given as human symbols even where the study used another organism, and not in the table's order.

Column: 41598_2019_42445_MOESM3_ESM.xlsx-HTE_AbN_WT_KO-Gene_Symbol
Caption: in much fewer proteins with a SS > 0.6 (Fig. 1C and Supplementary Dataset **2)**  Dataset 2
Genes (624): MRPS27, ENO1, RPL22, SEC13, RCN2, VIM, PCMT1, PRRC2A, DDX17, KHSRP, TUBB4A, WIPI2, LMNA, CALD1, TEAD1, PBX1, SEPTIN11, SEPTIN7, WDR33, MATR3, NSUN2, TNS3, FIP1L1, LDHB, PPIB, OGFOD1, EIF4G1, FLNA, C1QBP, YLPM1, GANAB, ERH, CAPRIN1, KIF20A, MYBBP1A, PCBP1, ACTL6A, ARID1A, TNRC6B, RPL18A, CCNG1, SCRIB, MAP4, RPL24, ANAPC7, CPSF1, AGO2, RPL15, ZC3HAV1, SERPINH1, DDX3X, RPL23A, STK4, EIF2S2, MYO1C, FARSA, TXN, LIMCH1, ILF3, AHNAK2, SLC3A2, XRN2, EEF1A1, FRG1, TFG, TOP2A, BCLAF1, RPL10A, H2AC1, GDPD1, PABPC1, FUS, BST2, EFTUD2, PPFIA1, IARS1, SMARCD2, ZBTB1, HNRNPF, REPIN1, TRA2A, CCT5, TPM2, RBM15, TACC3, COMMD9, H1-0, GRSF1, S100A4, TNS2, RPS8, MAP7, TTN, NUFIP2, TES, SPECC1, RPS4X, THRAP3, NCOR1, RPL28, ALK, SFN, COPA, EEF1D, ARGLU1, H3C1, MYL9, RPS27L, SDHA, CNN2, KHDRBS1, H2BC12, CDC27, MSH2, LDHA, UBAP2, PRKDC, RPL26L1, MRPS34, HDLBP, MYO1E, RPL21, CAPN2, ATP5F1A, LPP, HPRT1, RPS6, TUBB2A, RPS27A, PYCR3, TPX2, AHCY, EIF4A1, HNRNPDL, XRCC5, TXLNA, TRMT112, DHX36, TKT, TUBB6, RUVBL2, DDX21, KBTBD3, ZCCHC17, TUBB4B, EIF3B, H4C1, YWHAE, RPL6, HSPD1, DDX28, DSTN, PPIA, G3BP2, CCT2, SMARCA2, ACTBL2, INA, STK3, MYL12A, MIIP, RAI14, LUZP1, MCM6, EVPL, LARP4, MAGED2, YWHAB, PGAM5, GTF2I, NPM1, PAWR, RBMX, EPPK1, SRP14, SNED1, RPL35, RPL3, UQCRC1, RPL17, SMARCC2, WDHD1, SNRNP200, CALU, RPL14, KIFC1, KIF23, EIF3D, RTRAF, RPL9, TAF15, HP1BP3, TPM4, FAM133B, FAM120A, SF3B1, PRDX1, RPL18, SLK, NAP1L1, H2AC12, SEC24C, FLNB, NUP155, SMARCE1, VASP, SPTBN1, MYH9, RPL23, LYAR, RP9, YWHAZ, CLTCL1, AHNAK, PARK7, PRDX2, HSPB1, EIF3I, PDLIM7, GLOD4, KIF2A, RPS27, PFKP, RPS5, PDCD6IP, CPSF2, CAVIN1, CCDC15, CNOT12, YTHDC2, MRPL57, PDLIM5, HSPA5, SLC25A6, LMNB1, RPL36A, RBM39, CHTOP, SNIP1, HNRNPD, PPL, CLTC, KIAA1217, LPCAT1, RBM6, HSPA8, MRPS25, DCD, YWHAQ, SEC16A, TGM2, MRTO4, MRPL28, TP53BP1, WNK1, SLC25A13, PKP3, NUP88, TCOF1, BOD1L1, HNRNPUL1, SYNCRIP, PKM, BAG2, HSP90AA1, OSBPL11, CPSF3, DHX30, BRIX1, TAGLN2, VCP, SERBP1, HNRNPH1, ATAD3B, XPNPEP3, RPL10, DSP, TOP1, HNRNPH3, SEC23A, LGALS1, FMR1, TDRD3, COPB1, DHX9, IQGAP1, RBM14, RPL4, EWSR1, TPM1, H2AZ1, FBL, MAPKAP1, RPS7, ACTC1, G3BP1, CTPS1, PHB1, ARHGEF2, RPL11, CAPZA1, RPLP1, RPL19, PRPF8, SLC38A10, STRAP, HSPA9, HNRNPH2, ANXA2, NOP53, NONO, CYFIP1, ZC3H4, CSDE1, RPL12, RYR2, EIF4B, OGT, RNF169, HNRNPA3, RPL27, EIF2AK2, RPS20, PDE3A, GLUL, P2RX6, ALDH1B1, CD59, HSD17B10, RPS19, TRIM21, HNRNPA1, CDKN2A, SMARCA4, RPLP2, PPP1CA, DYRK1A, DIDO1, LRBA, RPS3A, NOP2, HNRNPC, RPL26, MTHFD1, SRSF3, PRRC2B, RPS29, POLDIP3, HSBP1, KIF5B, XRCC6, RPS15A, RPS10, UBAP2L, RPL35A, RPS16, TJP2, RPS3, TLN1, RACK1, MCCC2, MYH11, ATAD3A, FERMT2, RSL1D1, NUP214, FXR1, MKI67, RPS24, ALDH18A1, RPL37A, HCFC1, SRSF7, NUP62, U2AF1L4, MPRIP, SFPQ, ACTB, SEC61B, CAPZB, EIF3A, VIRMA, RPS23, RPS18, WTAP, LRRFIP1, DYNC1H1, KPNA3, PPP2R2A, SRSF10, ACTG1, DAB2, TMOD3, LSM14A, TCP1, RPS11, MEIS1, YWHAG, RPL39, CIRBP, CBX3, NUMA1, CNN3, EMD, RNH1, H1-4, TPM3, HNRNPL, CHRM5, MCM7, SLC25A3, NCOA5, CENPF, TUBB, ARL6IP4, CAD, RPS9, RPL13, IMMT, PFKFB2, SMARCC1, MYH10, RPS14, HSP90AB1, JPT2, ECHS1, MIF, ACACA, HNRNPAB, PRRC2C, FXR2, ALYREF, RPS17, RTCB, RPL27A, RPL38, RPS13, H1-2, PALLD, AP2B1, GNL3, ILF2, RPL32, ZMYM4, ACLY, PLOD1, CRIP1, FASN, NUP35, KPNA2, PCBP2, CPS1, MAP7D1, CENPI, GLCCI1, MYL6, RPL34, HNRNPM, FAU, PTBP1, CAMSAP2, ATP5F1C, EPB41, SEC23B, SNRPD3, RAN, BANF1, CLINT1, CARM1, DPYSL2, ATXN2L, KANK2, RPL5, SRSF9, PHGDH, TSLIG3B, CSTB, GOLGB1, PIWIL4, HNRNPUL2, TUBA1C, MAP1B, KPNB1, RPS12, U2AF1, TBC1D2, GPATCH4, RARS1, TMPO, PRKAR2A, CAT, H2AC21, DDX18, BUB3, RPL8, CLTA, HNRNPK, MRPL50, MCM5, C1orf35, RPS25, DCAF7, GAPDH, CAMK2D, DDX23, CTNND1, GOLGA2, BAG3, DDX5, HNRNPA2B1, SPTAN1, RPL30, TRIP6, RPL31, UTRN, EIF4H, TUBA1B, ALB, TSLIG3A, SLTM, LARP1, STOM, EPRS1, CCDC137, TUBA4A, LUC7L2, COLGALT1, LMO7, YBX1, RPL7A, ACTG2, SF1, RBBP7, SLC25A5, EIF4G3, SMARCD3, RBBP4, RPL13A, DPYSL3, TPR, EIF2S3, RRP1B, OSBPL9, PLEC, ATP5PO, RPL7, IMPDH2, DHX15, IGF2BP3, COXFA4, SRP72, RUVBL1, ELAVL1, CSRP1, FTMT, H1-1, PPP1CB, AP2A1, MRPL49, NCKIPSD, HNRNPA0, IKBIP, DYNLL1, CDK5RAP2, G6PD, RPL36, ACTN1, EIF3G, RPLP0, DNAJA1, TJP1, SNRPB, TUFM, HNRNPR, DDX39A, HSPA1A, IGF2BP1, YBX3, ZYX, TUBA1A, SRRM2, RBM3, NUCLEOLIN, SPATS2L, HRNR, CTTN, PHB2, DDX6, RPS2, MCM4, NEK10, SEPTIN9, USP10, EEF2, SRP9, H1-5, PABPC4, TBL1XR1, DBNL, NUP153, CALM1, CFL1, CEP131, HUWE1, UPF1, RPS26, HNRNPU, H2BC11, RPL36AL, PDIA6, ARF3, DDX50, SUPT16H, RPN1, STAT3, AP1B1, CPSF4, DDX1, RPS15, MRPL12, CHLSN, PDE4DIP, EIF4A3, TRIM28

Column: 41598_2019_42445_MOESM3_ESM.xlsx-AbN_WT_KO_Rep1-Gene_Symbol
Caption: in much fewer proteins with a SS > 0.6 (Fig. 1C and Supplementary Dataset **2)**  Dataset 2
Genes (316): CPS1, H2AC12, HNRNPA2B1, RNF169, RBM39, ARL6IP4, RPS9, RPS24, SMARCC1, FAM133B, NCKIPSD, RPS27A, TUBA4A, RPL12, TXN, RPS15, TMPO, RPL26, TUBB6, ERH, PBX1, MAP4, U2AF1L4, RPL22, TRIM28, RPS17, ILF3, ELAVL1, RPL19, MYL12A, TOP1, DYNC1H1, HNRNPA1, HNRNPA3, ATP5F1C, RPL39, H2AZ1, DDX17, SRRM2, ALYREF, DDX1, RPL23, ARID1A, TOP2A, EIF4A1, EPPK1, EPB41, TRA2A, LMNA, H1-2, HP1BP3, PARK7, CSRP1, HSPA5, HNRNPL, LRBA, RPS8, HNRNPU, LUC7L2, CLTC, G3BP2, RPL31, DYRK1A, RPS6, SRP72, HSP90AA1, RP9, DPYSL2, RPS25, RPL6, RPS15A, RPS19, DDX5, RBMX, ECHS1, HNRNPDL, DDX18, RPL35, PCBP2, RPL18, RPS5, RPL7, HNRNPM, FERMT2, CHLSN, PFKFB2, KHDRBS1, ACLY, DDX21, NUCLEOLIN, STOM, ACTBL2, NPM1, PALLD, CFL1, TUBB4B, DCD, STK4, SLC25A5, FBL, PRRC2C, ANXA2, SMARCD3, IGF2BP1, HNRNPF, RPS3A, HSPA9, GDPD1, HSP90AB1, TKT, RPL24, HSPA1A, MYL6, WDR33, RPL26L1, RPL36A, YWHAZ, IKBIP, HSPA8, TUBB, C1orf35, ILF2, RPS16, SMARCA2, RPS12, EEF1A1, RPS7, ACTB, OGFOD1, TRIM21, RPL8, G3BP1, YWHAQ, SPECC1, YBX1, AHNAK, CPSF3, HNRNPD, RPL35A, H2AC21, RPL27, RPLP2, RPL13A, SMARCA4, TPM4, HNRNPR, GLCCI1, SRSF3, RPS13, CENPI, MRTO4, RPL34, RPL17, DHX15, TCOF1, RPL11, TUFM, H1-0, RPL15, EPRS1, NUP155, HRNR, RPL21, PRDX2, RPS27, H4C1, SRP9, DCAF7, EIF2S3, RPL13, BRIX1, FXR2, PKM, SMARCC2, SMARCE1, PLEC, RRP1B, RPL18A, SEC16A, DDX23, PPIA, DHX9, RPL36AL, XRCC6, S100A4, ALK, SMARCD2, YBX3, SRP14, TDRD3, FXR1, RPL37A, G6PD, CAVIN1, H2BC11, IQGAP1, RPL10A, RPLP0, RPL28, CTTN, MRPL12, PRDX1, RPL27A, HNRNPH2, OSBPL11, P2RX6, MYH10, HNRNPUL2, EIF2S2, PABPC4, ATP5F1A, RPS18, ARGLU1, H2BC12, HSPD1, SERBP1, SNRPD3, TUBB2A, PCBP1, ACTL6A, RPS20, GAPDH, KIF2A, ACTG2, FAM120A, FAU, PTBP1, CPSF1, RPS11, LDHA, RPL23A, RBM14, SDHA, PRKDC, RPL38, RPS3, OSBPL9, MATR3, NUP35, CALM1, H1-1, HNRNPK, MYH9, RACK1, SYNCRIP, RPS29, RPL7A, XPNPEP3, ZBTB1, CAD, RPL30, RYR2, RPS14, LDHB, ENO1, RPL4, FLNA, EWSR1, PFKP, RPLP1, WDHD1, VASP, RPS4X, CPSF4, TJP1, RPS23, SNIP1, RPL10, RPL36, HNRNPC, CCDC137, TJP2, VIM, EIF3D, FASN, FRG1, DSTN, DPYSL3, H1-5, DYNLL1, ALB, FMR1, SERPINH1, RPS2, UBAP2, RPL3, FIP1L1, CSTB, GPATCH4, IGF2BP3, PPIB, HNRNPUL1, CAPRIN1, RPL5, TUBA1B, RPS27L, STK3, CAPZA1, HNRNPA0, EEF2, ZCCHC17, WTAP, MYBBP1A, MAP7D1, MYH11, MRPS27, PABPC1, HNRNPH1, FLNB, MIF, RPL32, DDX3X, MEIS1, RAN, RPL9, RPL14

Column: 41598_2019_42445_MOESM3_ESM.xlsx-AbN_WT_KO_Rep2-Gene_Symbol
Caption: in much fewer proteins with a SS > 0.6 (Fig. 1C and Supplementary Dataset **2)**  Dataset 2
Genes (546): LMO7, CCDC15, ATAD3B, RPL27A, H4C1, RPL24, RPS8, ACTL6A, PDLIM5, TUFM, WNK1, CLINT1, SYNCRIP, SEPTIN9, TCP1, MSH2, COLGALT1, PIWIL4, HNRNPM, FTMT, GLOD4, NUP35, GOLGA2, PRKAR2A, SLC38A10, SUPT16H, SMARCC1, SFPQ, STRAP, TACC3, HNRNPDL, TGM2, SNRNP200, TNS2, RPS29, ACLY, DDX21, TUBA1C, PAWR, ATP5F1A, SNRPD3, TUBB4A, H2AZ1, HNRNPUL2, TJP2, RPS6, YWHAZ, NSUN2, PHGDH, RPL37A, H2BC11, HNRNPA1, PDCD6IP, ATXN2L, FERMT2, DDX39A, SNED1, ZYX, FARSA, CPSF3, H3C1, FIP1L1, RPL19, DYNC1H1, SPTAN1, COPB1, DHX15, RPN1, G3BP1, RPS27, MAP4, TTN, CHRM5, IMMT, CAMSAP2, SLC25A5, RPS27A, TPM4, IMPDH2, SPATS2L, PPP1CB, EIF4A1, MRPS25, RBM14, NUP88, EIF2AK2, DDX50, RPL28, ALB, TJP1, HP1BP3, GAPDH, FXR1, SFN, LRRFIP1, RBM3, H1-5, NCOR1, CIRBP, UPF1, AHNAK, SLK, PPL, RPS26, RPS16, HNRNPH3, LRBA, HUWE1, TLN1, THRAP3, SEPTIN11, POLDIP3, TUBB6, EIF3D, CLTC, TAGLN2, TBL1XR1, CALU, CRIP1, EIF3A, EMD, LARP4, VASP, PKM, COMMD9, IARS1, YWHAG, RPS2, SRSF9, YWHAB, IQGAP1, HSP90AB1, WIPI2, RARS1, MAP7D1, TPM3, KIF23, ACTB, TXN, ERH, SDHA, HCFC1, HNRNPC, DYRK1A, TPM1, KANK2, TP53BP1, SRP72, TAF15, BCLAF1, RBMX, H2AC1, PYCR3, RPL9, RPS10, EIF4G3, RPL13, U2AF1, CAPRIN1, RPS18, CPSF2, RPL35A, WTAP, SMARCA2, ELAVL1, HNRNPU, ZC3HAV1, FUS, LYAR, H1-4, KIFC1, EIF4B, HSPD1, SRRM2, EVPL, UBAP2L, PALLD, HNRNPAB, LMNA, ANAPC7, RPL22, PDE3A, CLTCL1, YBX3, AP2B1, SCRIB, YWHAE, RCN2, DDX17, DIDO1, TUBB, HNRNPL, CARM1, NOP2, CENPF, PDE4DIP, MYH9, CSRP1, MAP1B, BANF1, TRIP6, PRDX1, MRPL50, VIM, CAD, MCCC2, PPIA, RPL31, MKI67, RPL26L1, PRRC2A, USP10, SPTBN1, RPLP2, CDKN2A, MRPL49, ECHS1, NONO, CALD1, CCT5, YTHDC2, EIF3G, ZMYM4, OGT, XRCC5, KHSRP, CEP131, NEK10, CDC27, RTRAF, RPL35, FLNA, UBAP2, DSP, SERBP1, RPS13, DPYSL3, CAMK2D, HSPA5, NUMA1, TUBA4A, HNRNPF, YBX1, FAM120A, EEF1D, IGF2BP3, TEAD1, TUBB2A, RPL38, TPR, RACK1, ATP5F1C, CHTOP, LPP, TCOF1, BRIX1, TSLIG3A, PLEC, DDX5, TNS3, CDK5RAP2, SEC61B, UQCRC1, RPS15A, RPL15, PHB2, HSBP1, FXR2, MIIP, PPFIA1, RPS3, RAN, SLTM, RBBP7, HNRNPH2, RPL18, MPRIP, FBL, SEC13, KIF20A, ENO1, NUFIP2, H2BC12, NPM1, AP1B1, SF3B1, RPL21, MRPL12, PRKDC, TUBB4B, SRSF7, SERPINH1, HNRNPD, HNRNPA2B1, MIF, RPL10, VCP, STAT3, ATAD3A, RPL12, EFTUD2, RPL8, HNRNPA3, EIF3I, RPL39, RPS7, SEC23B, LSM14A, CCT2, MYO1C, SRSF3, RSL1D1, HSP90AA1, PRRC2C, AP2A1, NUCLEOLIN, CPSF1, DHX9, AGO2, SLC25A3, ALDH1B1, GNL3, TFG, MCM7, ACTN1, RPS19, EWSR1, BUB3, XRCC6, CSDE1, LDHA, TXLNA, CD59, RNH1, TMOD3, RPS25, ATP5PO, PCBP1, LGALS1, CFL1, LDHB, TKT, RBM6, CNN2, PCBP2, RPL10A, RPL23, PABPC4, LARP1, NUP155, PLOD1, CBX3, HSPA9, SF1, RPL3, ACTG1, EPRS1, SMARCD2, VIRMA, CYFIP1, MRPL28, YLPM1, RPS12, DNAJA1, TES, KIAA1217, LUZP1, EEF2, MYH10, RPL30, CCNG1, CAPZA1, CTNND1, MYO1E, PKP3, KIF5B, RPS17, NCOA5, SEC24C, CAT, COXFA4, RBM15, MRPL57, RPL27, TRMT112, PHB1, TRIM28, PRPF8, EPPK1, GOLGB1, EIF4A3, CTPS1, SEC23A, MRPS34, DDX28, PRRC2B, TSLIG3B, GANAB, DHX30, HSPA1A, MATR3, DBNL, ILF2, MCM5, TPM2, XRN2, EIF3B, COPA, BOD1L1, KHDRBS1, HDLBP, MCM6, RPS14, ILF3, RAI14, PPP2R2A, HSPB1, RPS24, PGAM5, RPS9, BAG2, KBTBD3, RPL36AL, RPL17, FMR1, RPS27L, RPS4X, JPT2, DPYSL2, GLUL, CNN3, ANXA2, G6PD, RPS11, STK4, SLC25A6, TUBA1A, RBBP4, RPL36, GTF2I, TBC1D2, RUVBL1, RPL14, KPNA3, RPLP0, AHNAK2, DDX3X, FASN, PPP1CA, ARHGEF2, MAPKAP1, CPS1, RPS15, YWHAQ, RPL32, RPL23A, SMARCA4, RPL7A, CNOT12, KPNA2, NUP62, EEF1A1, RPL18A, H2AC12, GRSF1, RPL4, TNRC6B, BAG3, SMARCC2, LPCAT1, NUP153, MYL12A, HNRNPR, G3BP2, SNRPB, MCM4, AHCY, RPLP1, SLC3A2, RPL13A, SRSF10, PTBP1, KPNB1, IGF2BP1, REPIN1, H1-2, NUP214, SLC25A13, RPS20, RPS3A, LMNB1, EIF4H, ALDH18A1, RUVBL2, DDX1, C1QBP, PCMT1, HPRT1, EIF4G1, HNRNPUL1, NAP1L1, DHX36, RPS5, TPX2, RPS23, WDR33, RPL7, PABPC1, DDX6, LIMCH1, NOP53, HNRNPA0, ACTC1, RPL34, UTRN, PDLIM7, MYL6, ZC3H4, RPL11, MAGED2, INA, RPL26, DAB2, MYL9, RTCB, SEPTIN7, MTHFD1, CAPZB, ARF3, ALYREF, ACACA, HSPA8, CTTN, CAPN2, HSD17B10, RPL6, CLTA, HNRNPK, RPL5, FLNB, MAP7, PDIA6, DYNLL1, HNRNPH1, BST2, SEC16A

Column: 41598_2019_42445_MOESM2_ESM.xlsx-HTE_DYRK1A_AbC1_IgG-Gene_Symbol
Caption: total of 490 proteins as high confidence candidate interactors (Fig. 1B and Supplementary Dataset **1)**  Dataset 1
Genes (225): CASP14, UBAP2, MYL12A, DSP, JUP, TROAP, RPL7A, FARSA, RPL21, XRCC5, MCM7, VIM, HNRNPU, RPS11, YBX1, RPL10, SEC16A, HNRNPF, TRMT61B, RPL6, TAF15, HSPA8, EWSR1, GSPT1, ACLY, HSP90AA1, KIAA1217, MCC, DDX1, H1-5, RPL13A, SPECC1, PARP2, CCT3, KPRP, YWHAE, EEF1A1, DSC1, RPL7, PLEC, ATAD3A, G3BP2, H2BC11, ERH, POLDIP3, H3-3A, CHTOP, FMR1, KHDRBS1, H1-2, RPL10A, HNRNPM, RPS7, TGM2, HNRNPC, BCLAF1, RCN2, RPLP2, HNRNPH1, CSE1L, FGG, MYH9, YWHAG, H3C15, YWHAZ, RPS10, RPS18, ACTB, RPL4, CFL1, TUBA1C, AHNAK, HNRNPUL1, RPL15, PKM, EPPK1, HNRNPA1, GAPDH, ATAD3B, RPS5, U2AF1L4, PPHLN1, IDO1, FAM53C, HSPB1, SFPQ, PRDX1, LMNA, ALYREF, BANF1, RACK1, YLPM1, C1QBP, RPL17, H1-4, FABP5, TUFM, RPL24, FGB, H2BC12, SLC25A5, TUBA4A, RPS12, PGAM5, PDLIM5, RPS25, LDHA, CTTN, RPS14, ALB, RPS4X, RBMX, PABPC4, SAFB2, ACTG1, ATP5F1A, HRNR, FLG2, DCAF7, SERPINB12, RPS29, FLG, HNRNPA2B1, RPS6, NONO, ACTC1, EIF4A3, CALU, RPS8, DCD, CASP10, DES, TFG, RPS24, YWHAQ, H2AC1, RPS3A, CAD, RPL14, HSP90AB1, RPS19, LRRC36, SACK1H, RNF169, RPL19, FUS, RPL8, SEC13, RPS16, RPS27L, RPL28, RPL18, NUMA1, H2AZ1, LDHB, DSG1, SRRM2, HSPA1A, THBS1, CDSN, FXR1, YBX3, RPS20, RPS2, RPS15, TUBB, FBL, RPL27A, CALML5, RPS15A, H2AC12, DDX5, MIF, HSPA9, RPL11, ENO1, TUBB6, TUBB4B, CLTC, NSUN2, RPS3, BAG3, CCT5, RPL3, CAPRIN1, DYRK1A, RPLP1, CEP290, EMD, H4C1, EIF4A1, SAFB, FASN, CPS1, RCN1, FN1, GRN, SERPINH1, GLCCI1, RPL23A, TUBB2A, RPS13, FLNA, HSPA5, RBMXL2, PARP1, RPS17, THRAP3, XRCC6, TNS3, DDX3X, DNAJA1, DDX17, RPS27, MAP1B, RPL13, RPL18A, HNRNPK, PIP, PDLIM7, RPL27, RPL32, ATP5F1B, RBM14, PABPC1

Column: 41598_2019_42445_MOESM2_ESM.xlsx-DYRK1A_AbC1_IgG_Rep1-Gene_Symbol
Caption: total of 490 proteins as high confidence candidate interactors (Fig. 1B and Supplementary Dataset **1)**  Dataset 1
Genes (170): EIF4A1, H1-2, TUBA4A, DDX17, ACTC1, RPS2, HSPA9, KHDRBS1, RPL32, FLNA, RPL3, RPS8, MAP1B, EWSR1, ATAD3A, RPS24, GLCCI1, BANF1, ENO1, ATP5F1B, DYRK1A, ATP5F1A, SRRM2, TAF15, LDHA, TNS3, RPL23A, VIM, EEF1A1, YBX1, HSPA1A, SLC25A5, HNRNPA1, EMD, RTRAF, HNRNPH1, CAPRIN1, NONO, FUS, CASP10, RBM14, TUBB, HSP90AB1, RPL13, YBX3, RPL19, LRRC36, YWHAG, TUBA1C, KIAA1217, GSPT1, XRCC5, UBAP2, DDX3X, RPL7A, PABPC4, SEC16A, RPS29, LDHB, SFPQ, HNRNPU, SERPINH1, HNRNPUL1, HSPA8, HNRNPM, CALU, RCN1, RPS4X, RPS27, TUBB2A, H2BC12, RPS17, PKM, TUFM, EPPK1, RPL13A, YWHAE, DCD, PABPC1, SEC13, ATAD3B, RPS16, RPS13, THRAP3, RPL18A, RPL4, TRMT61B, DDX5, G3BP2, RPL7, TROAP, RBMX, ERH, DES, TUBB6, GRN, RPS27L, YLPM1, SACK1H, RPL27A, HNRNPA2B1, ACLY, RPL14, PDLIM7, RNF169, RPS18, LMNA, ACTB, RPL18, HSP90AA1, DSP, CAD, RPL21, MYH9, DCAF7, AHNAK, HNRNPF, RPS3A, CTTN, BAG3, RACK1, PLEC, CCT5, RPS11, TFG, NUMA1, RCN2, H2AC12, CFL1, HNRNPC, PGAM5, FGB, HSPB1, HSPA5, RPS14, RPL10A, RPS6, RPL28, RPL24, RPL17, RBMXL2, TUBB4B, HNRNPK, MCM7, H2AC1, XRCC6, FAM53C, RPL6, YWHAZ, RPL15, RPL8, NSUN2, RPL11, YWHAQ, RPS15, PRDX1, C1QBP, RPLP2, MCC, BCLAF1, CPS1, MYL12A, CLTC, IDO1, RPL10, FARSA, RPS3, GAPDH, POLDIP3, PDLIM5

Column: 41598_2019_42445_MOESM2_ESM.xlsx-DYRK1A_AbC1_IgG_Rep2-Gene_Symbol
Caption: total of 490 proteins as high confidence candidate interactors (Fig. 1B and Supplementary Dataset **1)**  Dataset 1
Genes (114): FLG, ACTG1, RPL10, DNAJA1, H2BC12, ACTC1, U2AF1L4, MYH9, RPS6, YBX1, RPS18, RPL7, ERH, DYRK1A, FLG2, BCLAF1, RPS2, RPL11, TUBA1C, RPL27A, G3BP2, FUS, DDX5, XRCC6, HNRNPU, CEP290, THRAP3, TROAP, CHTOP, PARP2, FGG, RPS14, FABP5, CSE1L, FMR1, RTRAF, DSP, RPS10, DDX3X, HRNR, PABPC1, FXR1, VIM, RPS4X, RPS12, PARP1, DCAF7, H2AC12, RPS29, RPS3, H2BC11, RPL17, PRDX1, FGB, CDSN, BANF1, HSPA8, H1-5, H1-4, TUBB4B, THBS1, RPS8, EIF4A3, DDX1, GAPDH, RPL18A, CASP14, PIP, H1-2, ALYREF, RPL13, RBM14, DSG1, FAM53C, SERPINB12, RPL28, RBMX, EWSR1, TGM2, TAF15, JUP, TUBB, NUMA1, HNRNPC, DSC1, RPL21, RPL24, RPS16, SAFB, HNRNPF, HNRNPM, RPS5, XRCC5, TRMT61B, H2AZ1, POLDIP3, HSPB1, H2AC1, RNF169, PPHLN1, SFPQ, KPRP, SPECC1, DCD, FN1, PKM, ACTB, RPL18, RPS11, H3C15, CALML5, SAFB2, HNRNPH1, RPS15A

Column: 41598_2019_42445_MOESM2_ESM.xlsx-DYRK1A_AbC1_IgG_Rep3-Gene_Symbol
Caption: total of 490 proteins as high confidence candidate interactors (Fig. 1B and Supplementary Dataset **1)**  Dataset 1
Genes (116): FLNA, RPL14, RPL27, RPL17, HNRNPH1, DYRK1A, CHTOP, RPS8, H2BC12, RPS4X, RPL13, PLEC, FABP5, FASN, RPS2, FBL, DCAF7, RPS15A, RPS29, LDHA, PABPC4, PRDX1, TUBB, DSC1, DDX3X, DDX5, RPL24, RPS3A, EIF4A3, GSPT1, RPS20, ACTC1, HSPA9, PABPC1, RPS3, RPS5, HSP90AB1, THRAP3, TUBB4B, FGG, RPL11, FN1, RBMX, PKM, HNRNPM, KPRP, TUBA1C, CLTC, RPL21, RPS16, ERH, VIM, EIF4A1, FLG2, RPL7A, ALB, CCT3, DSG1, MYH9, RPL4, HSPA8, RPL28, RNF169, H1-5, BCLAF1, EWSR1, RPL27A, RPL8, CALML5, RPL10, TRMT61B, RPL3, RPS6, DSP, GAPDH, RPL6, RPS25, HSPA5, TGM2, JUP, RPL7, RPLP1, TAF15, HNRNPC, H1-4, HRNR, RPL13A, H2AC12, RPS11, FGB, EMD, RPS18, FAM53C, RPS7, RPL23A, ACTG1, H1-2, RPL32, NUMA1, DCD, HNRNPU, FUS, RPS19, RPL18, SFPQ, MIF, RPL10A, EPPK1, RPS12, AHNAK, H3C15, EEF1A1, CEP290, RPL18A, SPECC1, RBM14

Column: 41598_2019_42445_MOESM2_ESM.xlsx-HTE_DYRK1A_AbC2_IgG-Gene_Symbol
Caption: total of 490 proteins as high confidence candidate interactors (Fig. 1B and Supplementary Dataset **1)**  Dataset 1
Genes (439): RPLP1, WDR47, ATAD3B, PNN, POLDIP3, TBC1D2, NOTCH2, CALCOCO1, RPL30, RAN, TROAP, UBAP2, LRBA, ILF2, TOP2A, EIF3D, CEP350, RPS12, RPL7, ACTBL2, MCM6, TBL1XR1, CPS1, WDR33, DDX1, LMO7, RPS25, RPL12, SLC25A10, RPS13, RPL23, TRAF7, PRDX1, H2AC12, EMD, RPL11, FARSA, RPS2, RPL35A, RPS8, ZNF503, PRPF19, YWHAG, SNRPD3, CETN3, TONSL, FLNA, DCAF7, CAMK2G, PRKDC, RPS27, RPS17, KANK2, CPSF2, ATXN2L, TNS3, CAPRIN1, CSNK1A1, GPS2, SYNM, CDC27, RPL22, RPL31, ARHGEF2, H1-2, RBM8A, SNRPE, TRA2B, RPL24, EFTUD2, TRIM27, PAGE1, DROSHA, ILF3, TBL1X, ZNF512, INTS5, KIF7, NONO, CAD, EIF3G, ALYREF, PCBP2, CEP20, ANAPC1, YLPM1, RPS7, CPSF1, HUWE1, CCAR2, RPL28, MCM7, PPL, PIGT, FAM120A, LMNA, ICE1, HNRNPL, CAMSAP1, RPS23, IGF2BP3, EIF3I, NUCLEOLIN, RACK1, MYH10, CKAP4, RPL26, UBAP2L, ELAVL1, C1QTNF3, RPL23A, SACK1G, PPHLN1, DDX21, RPL9, EIF3H, ATP5F1C, MAGED2, RPS3A, TUFM, EPPK1, IMMT, ANAPC7, HNRNPM, CTTN, LDHB, RPL4, CAMK2D, HSPD1, AATF, RPS3, RUVBL2, RPL15, COL1A1, NCOA6, DPYSL4, RPS5, RBM14, WDR5, SLC16A1, RPL27, PKP4, RPL10, XRCC6, LARP1, KIF1C, PLEC, PABPC4, TCOF1, CAPZB, DYNLL1, JUP, CAPZA1, ZBTB1, DPYSL2, PCMT1, TUBB4A, HLA-A, ZCCHC9, RPS16, RPL19, HNRNPK, PCBP1, SLC25A6, HSPB1, TECR, REPIN1, HNRNPH1, NUFIP2, RPL18A, EIF4A3, HSPA5, RIF1, TUBA1A, RPS15A, KCMF1, MAP1A, KMT2D, RCN1, YBX1, FAM117B, MATR3, BANF1, EIF4A1, RCN2, CPSF3, HNRNPU, LDHA, HNRNPR, BDP1, TUBA1C, DDX41, RPS9, CDC16, CHCHD3, MCM4, DPYSL3, DSP, HSPA9, NSUN2, SRSF7, HSPA8, NUP214, ACTG1, VIM, RPS11, RNPS1, BAG2, PALM2AKAP2, RALY, LUZP1, ATAD3A, NPM1, KDM6A, S100A10, PCM1, ALB, MAP7D1, RRBP1, FIP1L1, INA, TPM4, HERC2, KHDRBS1, SETD5, PYCR3, SLK, TAF15, CETN2, TTC28, HNRNPD, TUBB, HTRA1, CLINT1, TPM1, SLC25A5, H1-4, KIAA1217, TCP1, EIF3K, H1-1, CDK5RAP2, YWHAE, EIF3E, THRAP3, SEC13, SAP18, GANAB, SRSF10, RPL27A, PPP1CA, IGF2BP1, BCLAF1, H1-0, CTTNBP2NL, BAG6, CALM1, EIF3C, BAG3, HNRNPA1, RPL38, SDF4, PHGDH, FBL, AARSD1, ERH, EIF3B, ATP5F1A, RPL8, MYL9, EEF1A1, SLC25A13, SRRM2, RPL32, PNMA2, HNRNPUL2, DDX3X, HNRNPF, PML, CFL1, RPL34, HNRNPC, NOL10, TUSC1, TRMT61B, SYNCRIP, RPS27L, RPL36, CCDC137, RPL13, MPHOSPH8, EWSR1, RAD18, IMPDH2, C1QBP, RPL36A, ACTB, SPEN, WAPL, CNOT12, TUBB6, TOP1, TUBA4A, AHNAK, TRIM21, RPS24, CCT5, RPS29, GAPDH, TRIP12, SPAG5, YBX3, DHX9, H2BC12, PHF6, EIF3A, FMR1, RPS6, FUS, DYRK1A, KNSTRN, SUGP2, FXR2, RBM6, SEC31A, YWHAQ, HSP90AB1, RPL17, ACTC1, TASOR, H3C1, SEC16A, MYH9, SCRIB, RPLP0, PRC1, KIF24, HSPA1A, PRMT1, RPS26, DHX15, RPLP2, DHX36, TFG, RPS4X, ABCD3, RPL14, TTK, AKAP13, SF3B1, PRRC2A, YWHAZ, RPS15, GRSF1, MRM1, XRCC5, RPS20, GLCCI1, RPS27A, MAP1B, RPS19, RBM10, ANAPC16, H1-5, SACK1H, MRPS26, RNF169, PKM, FERMT2, PRRC2B, CASC3, OTUD4, RPL37A, FXR1, MAP7, TUBB4B, RPL7A, PCNT, HSPB8, SON, H2BC5, HP1BP3, RPL10A, HNRNPH2, SRSF3, RPL18, WTAP, NES, RPS14, RPL3, MYL12A, PDE3A, SLC3A2, H4C1, HNRNPUL1, SLC25A3, GNL3, CEP170, PAXIP1, ATP5F1B, RBMX, RTCB, RPL5, RPS18, RBBP5, HDAC3, PDLIM5, CPSF4, RPL13A, SAFB2, RPL21, CAT, PPP1CB, SHKBP1, PTBP1, RPL29, CAPN2, HNRNPDL, HNRNPA3, RPL35, EIF3L, CLTC, USP9X, NCOR1, CBX3, RPL6, SFPQ, SNRNP200, DDX5, CALU, ASH2L, MYO1C, DDX17, PABPC1, CHTOP, HNRNPA2B1, SQSTM1, FAM53C, PGAM5
